Paper: PMC4058021
Source: Rummagene, which extracts columns of genes from supplementary tables. Genes are given as human symbols even where the study used another organism, and not in the table's order.

Column: oncotarget-05-2487.nxml--Overall_Survival
Caption: by review of medline and the current literature of DNA repair pathways (Supplementary Table S2)[**1**]  Identification of DNA repair genes whose expression is associated with patients' prognostic value using HM cohortOut of the 84 DNA repair genes, 22 had prognostic value for both event-free survival (EFS) and overall survival (OS) using R MaxStat function. Genes are ranked according to the FDR of log-rank test for overall survival. FDR: false discovery rate; HR: hazard ratioGene NameRMI1PCNAWHSC1/MMSETEXO1FANCIRIF1BLMMSH2RPA3LIG3POLD3RAD51XRCC5/ KU80ERCC4FANCAPOLD1MRE11AERCC1PNKPPOLLERCC5ATM
Genes (20): POLL, PNKP, RPA3, MSH2, LIG3, MRE11, ERCC4, BLM, FANCI, FANCA, POLD3, PCNA, RAD51, POLD1, RMI1, ATM, ERCC5, ERCC1, EXO1, RIF1

Column: oncotarget-05-2487-s001.xls-Sheet1-Gene_name
Caption: was obtained by review of medline and the current literature of DNA repair pathways (**Supplementary Table S2**)
Genes (76): BLM, BRCA2, FANCM, LIG1, RAD50, MRE11, RPA1, PARP1, POLD2, APTX, ERCC2, TP53BP1, FANCD2, POLN, FANCI, FANCC, PMS1, PCNA, POLD1, RMI1, PNKP, FANCG, RNF8, RAD23B, NHEJ1, CETN2, DCLRE1C, XPA, XRCC1, MSH6, MDC1, ERCC1, RAD51, DDB1, ERCC3, OGG1, DDB2, RNF168, RPA2, POLL, APLF, SETMAR, MLH3, LIG3, FANCE, APEX1, NEIL1, POLD3, FAAP24, BRIP1, FANCA, ERCC5, FANCF, XRCC4, MSH2, FANCB, RPA3, FANCL, FAAP100, BRCA1, POLE, LIG4, PMS2, ERCC4, RIF1, ATM, POLD4, POLM, XAB2, MLH1, MSH3, CDK7, PRKDC, UNG, EXO1, XPC
